Paper: PMC7423990
Gene lists read by software from the paper's tables and supplementary files (Rummagene). Names were converted to human gene symbols, whatever the organism studied; row order is not kept.

Column: Data_Sheet_1.XLSX-TableE2_BigTab_csv-Protein
Caption: of which 136 proteins significantly decreased after dupilumab therapy in lesional and/or non-lesional skin (**Table S1**)  Click here for additional data file
Genes (351): ACE2 ACP5 ACVRL1 ADA ADAM22 ADAM23 ADAMTS13 ADM AGER AGRP ALCAM AMBP ANGPT1 ANPEP ARTN ASAH2 AXIN1 AXL AZU1 BCAN BLMH BMP4 BMP6 BOC CA5A CADM3 CASP3 CASP8 CCL11 CCL13 CCL16 CCL17 CCL19 CCL2 CCL20 CCL23 CCL24 CCL25 CCL28 CCL3 CCL4L1 CCL7 CCL8 CD163 CD200 CD200R1 CD244 CD274 CD300C CD300LF CD38 CD4 CD40 CD40LG CD5 CD6 CD84 CD8A CD93 CDCP1 CDH3 CDH5 CDH6 CEACAM8 CHI3L1 CHIT1 CLEC10A CLEC1B CNTN1 CNTN5 COL1A1 CPA1 CPA2 CPB1 CPM CRTAM CSF1 CSF2RA CSF3 CSH1 CST5 CSTB CTRC CTSC CTSD CTSL CTSS CTSZ CX3CL1 CXCL1 CXCL10 CXCL11 CXCL16 CXCL5 CXCL6 CXCL8 CXCL9 DCN DDR1 DECR1 DKK1 DKK4 DLK1 DNER DRAXIN EDA2R EFNA4 EGFR EIF4EBP1 EPCAM EPHB4 EPHB6 EZR F11R F2R F3 FABP2 FABP4 FABP6 FAS FCGR2B FCRL2 FGF19 FGF21 FGF23 FGF5 FLRT2 FLT3LG FRZB FST GDF15 GDF2 GDNF GFRA1 GFRA3 GLO1 GP6 GPC5 GRN GZMA HAGH HAO1 HAVCR1 HBEGF HGF HMOX1 HSPB1 HSPG2 ICAM2 IDUA IFNG IGFBP1 IGFBP2 IGFBP7 IKBKG IL10 IL10RA IL10RB IL12B IL13 IL15RA IL16 IL17A IL17C IL17D IL17RA IL18 IL18BP IL18R1 IL1A IL1R1 IL1R2 IL1RN IL2 IL20 IL20RA IL22RA1 IL24 IL27 IL2RA IL2RB IL33 IL33R IL36R IL4 IL4R IL5 IL5RA IL6 IL6R IL7 ITGB1BP2 ITGB2 JAM2 KITLG KLK6 KYNU LAIR2 LAT LAYN LDLR LEP LGALS3 LGALS4 LGALS8 LGALS9 LIF LIFR LPL LRPAP1 LTA LTBR LXN MANF MAPT MARCO MATN3 MDGA1 MEPE MERTK MICOS10-NBL1 MME MMP1 MMP10 MMP12 MMP2 MMP3 MMP7 MMP9 MPO MSR1 MSTN NAAA NCAN NGF NMNAT1 NOTCH3 NPPB NRCAM NRP2 NRTN NTF3 NTRK2 NTRK3 OLR1 OSCAR OSM PAPPA PARP1 PCSK9 PDCD1LG2 PDGFA PDGFB PDGFRA PECAM1 PGF PGLYRP1 PI3 PIGR PLAT PLAU PLAUR PLXNB1 PLXNB3 PON3 PRELP PRSS27 PRSS8 PRTG PRTN3 PTX3 PVR RARRES2 REN RETN RGMA RGMB ROBO2 RSPO1 S100A12 SCARA5 SCARB2 SCARF2 SCGB3A2 SELE SELP SELPLG SERPINA12 SERPINE1 SFTPD SIGLEC1 SIGLEC9 SIRPA SIRT2 SLAMF1 SLAMF7 SMOC2 SMPD1 SOD2 SORT1 SPOCK1 SPON1 SPON2 SPP1 SRC STAMBP STK4 SULT1A1 TEK TFF3 TFPI TFRC TGFA TGFB1 TGM2 THBD THBS2 THPO THY1 TIMP4 TMPRSS5 TNF TNFRSF10A TNFRSF10B TNFRSF10C TNFRSF11A TNFRSF11B TNFRSF12A TNFRSF13B TNFRSF14 TNFRSF1A TNFRSF1B TNFRSF21 TNFRSF9 TNFSF10 TNFSF11 TNFSF12 TNFSF13B TNFSF14 TNR TREML2 TSLP ULBP2 UNC5C VEGFA VEGFD VSIG2 VWC2 VWF WFIKKN1 XCL1
